Paper: PMC7336472
Source: Rummagene, which extracts columns of genes from supplementary tables. Genes are given as human symbols even where the study used another organism, and not in the table's order.

Column: 12967_2020_2437_MOESM1_ESM.docx-0-
Caption: then subjected to exon capture. Captured fragments were subsequently purified and hybridized by a 4**1**  Additional file 1: Table S1. Gene list of the 417-gene panel
Genes (33): BTK, ERBB4, ARID1A, QKI, FANCA, ABL2, SYK, JAK2, TNK2, MDM2, ABL1, SNCAIP, ATM, PIK3CD, FGF3, MEF2B, ALK, KMT2C, SDHA, H3-3A, CD274, AXIN1, PIK3R1, IRF2, ERG, CDKN2C, NOTCH2, CTNNB1, POLD1, PRKDC, STK11, GABRA6, MTOR

Column: 12967_2020_2437_MOESM1_ESM.docx-0-1
Caption: then subjected to exon capture. Captured fragments were subsequently purified and hybridized by a 4**1**  Additional file 1: Table S1. Gene list of the 417-gene panel
Genes (32): ACVR1B, TP53, RAD50, CARD11, KDR, NOTCH3, SOCS1, SDHB, ETV1, CXCR4, TOP1, NF1, RAC1, AKT1, CEBPA, POLE, AXL, HCK, PIK3R2, ATR, TAF1, PIK3CG, FANCC, ATM, CDK12, MDM4, IRF4, GATA1, KMT2D, FGF4, MEN1, ERRFI1

Column: 12967_2020_2437_MOESM1_ESM.docx-0-2
Caption: then subjected to exon capture. Captured fragments were subsequently purified and hybridized by a 4**1**  Additional file 1: Table S1. Gene list of the 417-gene panel
Genes (32): AKT2, MLH1, ACVR2A, NF2, NPM1, FGF6, KIT, LCK, AURKA, CYLD, CHD2, PKD2, SOX10, TOP2A, RAF1, TBX3, FANCD2, MITF, PMS2, PRKDC, ATR, BCL2, TSHR, SDHC, CBFB, ETV4, TSC1, HGF, CDK4, ESR1, GATA2, IRS2

Column: 12967_2020_2437_MOESM1_ESM.docx-0-3
Caption: then subjected to exon capture. Captured fragments were subsequently purified and hybridized by a 4**1**  Additional file 1: Table S1. Gene list of the 417-gene panel
Genes (32): NRG1, TSC2, DAXX, TYK2, ALK, HNF1A, GATA3, NFKBIA, CDK6, ADAM29, SDHD, KRAS, LIMK1, POLD1, FBXW7, RAD50, BRCA1, BCL2L1, BAP1, PLA2G1B, RANBP2, TPMT, CBL, FANCE, FGFR4, ETV5, MSH2, CHD4, TCF7L2, MPL, SOX2, ITK

Column: 12967_2020_2437_MOESM1_ESM.docx-0-4
Caption: then subjected to exon capture. Captured fragments were subsequently purified and hybridized by a 4**1**  Additional file 1: Table S1. Gene list of the 417-gene panel
Genes (32): BRCA2, AR, U2AF1, SOX9, UGT1A1, FANCF, TEK, GATA4, ADGRA2, NKX2-1, RB1, BARD1, MSH6, FGFR1, PLCG2, MAP2K1, CDKN1B, VEGFA, CIC, RAD51, HSD3B1, ETV6, MS4A1, DDR1, FGR, LMO1, SETD2, JAK3, BCL2L2, NRG3, CCND2, POLE

Column: 12967_2020_2437_MOESM1_ESM.docx-0-5
Caption: then subjected to exon capture. Captured fragments were subsequently purified and hybridized by a 4**1**  Additional file 1: Table S1. Gene list of the 417-gene panel
Genes (32): CCND3, VHL, CDKN2A, MAP2K2, JUN, AKT3, SF3B1, HSP90AA1, SPEN, BLM, TERT, PPP2R1A, ARAF, LRP1, NRAS, FH, BCL6, FANCG, BRIP1, RBM10, PALB2, FGFR2, CRBN, NSD1, DICER1, CHEK1, WEE2, WEE1, EZH2, GATA6, MST1R, PTCH1

Column: 12967_2020_2437_MOESM1_ESM.docx-0-6
Caption: then subjected to exon capture. Captured fragments were subsequently purified and hybridized by a 4**1**  Additional file 1: Table S1. Gene list of the 417-gene panel
Genes (31): GID4, FAM135B, FLCN, IDH1, CCNE1, KAT6A, CREBBP, CHEK1, DOT1L, CHEK2, RICTOR, ZNF217, ATM, BRCA1, FGFR3, NTRK1, MCL1, SPOP, PTEN, PRDM1, FANCL, AMER1, SIK1, CD274, BCOR, CCN6, MYB, LRP1B, NUP93, PDCD1LG2, TET2

Column: 12967_2020_2437_MOESM1_ESM.docx-0-7
Caption: then subjected to exon capture. Captured fragments were subsequently purified and hybridized by a 4**1**  Additional file 1: Table S1. Gene list of the 417-gene panel
Genes (29): RIT1, PMS2, MLH1, TGFBR1, CYP2C19, APC, TENT5C, PREX2, KDM5A, PAK3, ATR, EGF, SPTA1, CHEK2, WT1, IGF1R, LYN, MDM2, FLT1, NTRK2, MYC, GNA11, BCORL1, FLT3, CRKL, CD79A, BRCA2, SLIT2, RAD50

Column: 12967_2020_2437_MOESM1_ESM.docx-0-8
Caption: then subjected to exon capture. Captured fragments were subsequently purified and hybridized by a 4**1**  Additional file 1: Table S1. Gene list of the 417-gene panel
Genes (30): CD79B, PRKN, CRLF2, KDM5C, FAS, TGFBR2, LZTR1, FLT4, ARFRP1, GLI1, IGF2, BRIP1, PRKAR1A, RARA, DDR2, SRMS, GNA13, MDM4, MYCL, BCL2L11, MRE11, DNMT3A, RNF43, EMSY, CYP2D6, NTRK3, SMAD2, BCR, POLD1, XIAP

Column: 12967_2020_2437_MOESM1_ESM.docx-0-9
Caption: then subjected to exon capture. Captured fragments were subsequently purified and hybridized by a 4**1**  Additional file 1: Table S1. Gene list of the 417-gene panel
Genes (30): FAT1, EGFR, CDK12, FOXL2, EP300, MET, CSF1R, KDM6A, IKBKE, STAG2, BRAF, GNAQ, PRKCI, ARID1B, POLE, XPO1, MAGI2, MSH2, CDC73, GLI2, BIRC5, ROCK1, TIE1, SMAD3, PAX5, DPYD, DNMT3A, PALB2, MYCN, RET

Column: 12967_2020_2437_MOESM1_ESM.docx-0-10
Caption: then subjected to exon capture. Captured fragments were subsequently purified and hybridized by a 4**1**  Additional file 1: Table S1. Gene list of the 417-gene panel
Genes (30): GLI3, STAT3, CHEK1, PTEN, FANCD2, BRCA1, ARID2, CDH1, FOXP1, CSK, BLK, IKZF1, FGF10, PBRM1, MLH1, PDCD1LG2, KEAP1, MSH6, SMAD4, EGFR, MAP2K4, PRSS8, ROS1, ROCK2, EPHA3, TMPRSS2, FANCA, GNAS, YES1, MYD88

Column: 12967_2020_2437_MOESM1_ESM.docx-0-11
Caption: then subjected to exon capture. Captured fragments were subsequently purified and hybridized by a 4**1**  Additional file 1: Table S1. Gene list of the 417-gene panel
Genes (30): RPTOR, PTK2, STAT4, MRE11, ZBTB2, RAD50, RUNX1, JAK1, TNFAIP3, CHEK2, IL7R, FGF14, GRIN2A, ASXL1, EPHA5, FRS2, CSNK1A1, NEK11, EPHA2, CDK8, PDGFRA, FANCF, KEL, PDK1, MUTYH, SMARCA2, HRAS, BMX, MAP3K1, BRCA2

Column: 12967_2020_2437_MOESM1_ESM.docx-0-12
Caption: then subjected to exon capture. Captured fragments were subsequently purified and hybridized by a 4**1**  Additional file 1: Table S1. Gene list of the 417-gene panel
Genes (30): CTCF, JAK2, IDH2, MSH2, PTK6, PDGFRB, FUBP1, STK24, CDKN1A, NFE2L2, PIK3C2B, GRM3, MAP4K5, KLHL6, INHBA, ATRX, CUL3, MLH1, FGF19, PALB2, BRIP1, ZNF703, TP53, EPHA7, SMARCA4, SMO, BRD4, TNFRSF14, ERBB2, RUNX1T1

Column: 12967_2020_2437_MOESM1_ESM.docx-0-13
Caption: then subjected to exon capture. Captured fragments were subsequently purified and hybridized by a 4**1**  Additional file 1: Table S1. Gene list of the 417-gene panel
Genes (29): BTG1, CTNNA1, CDKN2B, KRAS, TNFSF11, MRE11, FGF23, PIK3CB, ZNF750, INPP4B, PMS2, JAK1, EPHB1, MSH6, ERBB3, PIK3CA, FYN, ERCC1, AURKB, SUFU, CCND1, PTPN11, SMARCB1, RXRA, MED12, KMT2A, GSK3B, NOTCH1, SRC
